Paper: PMC5140052
Source: Rummagene, which extracts columns of genes from supplementary tables. Genes are given as human symbols even where the study used another organism, and not in the table's order.

Column: pgen.1006461.s006.xlsx-homozygous_Family_1-Gene_refGene
Caption: ExAC browser. Variants were prioritized for de novo mutations and compound-heterozygous / homozygous variants (**S1 Table**)  Whole-exome sequencing data.De novo variants as well as compound heterozygous and homozygous variants are given for both trios.(XLSX)  Click here for additional data file
Genes (5): TENT5A, GPX1, CFP, CACNA1A, SIGLEC14
